Paper: PMC11589591
Source: Rummagene, which extracts columns of genes from supplementary tables. Genes are given as human symbols even where the study used another organism, and not in the table's order.

Column: 41416_2024_2890_MOESM1_ESM.docx-0-Gene_Name; 41416_2024_2890_MOESM1_ESM.docx-0-Gene_ID
Genes (48): AKT1, AKT2, AKT3, ALK, APC, ARAF, ATM, ATR, ATRX, BAP1, BARD1, BRAF, BRCA1, BRCA2, BRIP1, CDK12, CDKN2A, CEBPA, CHEK1, CHEK2, CRKL, CTNNA1, CTNNA2, CTNNA3, CTNNB1, EGFR, EMSY, ERBB2, ERBB3, ESR1, EZH2, FANCA, FANCB, FANCC, FANCD2, FANCE, FANCF, FANCG, FANCI, FANCL, FANCM, FGF1, FGF10, FGF11, FGF12, FGF13, FGF14, FGF16

Column: 41416_2024_2890_MOESM1_ESM.docx-0-Gene_Name_1; 41416_2024_2890_MOESM1_ESM.docx-0-Gene_ID_1
Genes (48): FGF17, FGF18, FGF19, FGF2, FGF20, FGF21, FGF22, FGF23, FGF3, FGF4, FGF5, FGF6, FGF7, FGF8, FGF9, FGFR1, FGFR2, FGFR3, FGFR4, FLT3, FRS2, GRB2, HDAC1, HDAC2, HRAS, IDH1, IRS2, KIT, KLB, KRAS, MAP2K1, MAP2K2, MAP2K4, MAP3K1, MAPK1, MCPH1, MDM2, MDM4, MET, MLH1, MLH3, MRE11, MSH2, MSH3, MSH6, MTOR, MUTYH, MYC

Column: 41416_2024_2890_MOESM1_ESM.docx-0-Gene_Name_2; 41416_2024_2890_MOESM1_ESM.docx-0-Gene_ID_2
Genes (47): NBN, NF1, NPM1, NRAS, NTRK1, NTRK2, NTRK3, PALB2, PARP1, PARP2, PDGFRA, PIK3CA, PIK3CB, PIK3CG, PIK3R1, PIK3R2, PMS1, PMS2, PPP2R1A, PPP2R2A, PTEN, PTPN11, RAD50, RAD51, RAD51B, RAD51C, RAD51D, RAD54L, RAF1, RB1, RET, RICTOR, RNF43, ROS1, RPTOR, SLX4, SMARCA4, SMARCB1, SMO, SRC, STAG2, STK11, TP53, TSC1, TSC2, WNT5A, XRCC1

Column: 41416_2024_2890_MOESM1_ESM.docx-1-Gene_Name; 41416_2024_2890_MOESM1_ESM.docx-1-Gene_ID
Genes (40): ABL1, ALK, ASXL1, ATM, ATR, ATRX, BARD1, BCOR, BIRC3, BRAF, BRCA1, BRCA2, BRIP1, CBL, CCND1, CDK12, CEBPA, CHEK1, CHEK2, DNMT3A, EMSY, ETV6, EZH2, FANCA, FANCB, FANCC, FANCD2, FANCE, FANCF, FANCG, FANCI, FANCL, FANCM, FGF1, FGF10, FGF11, FGF12, FGF13, FGF14, FGF16

Column: 41416_2024_2890_MOESM1_ESM.docx-1-Gene_Name_1; 41416_2024_2890_MOESM1_ESM.docx-1-Gene_ID_1
Genes (40): FGF17, FGF18, FGF19, FGF2, FGF20, FGF21, FGF22, FGF23, FGF3, FGF4, FGF5, FGF6, FGF7, FGF8, FGF9, FGFR1, FGFR2, FGFR3, FGFR4, FLT3, GATA1, HDAC1, HDAC2, HRAS, IDH1, IDH2, IKZF1, JAK2, KIT, KRAS, MCPH1, MDM2, MDM4, MLH1, MLH3, MPL, MRE11, MSH2, MSH3, MSH6

Column: 41416_2024_2890_MOESM1_ESM.docx-1-Gene_Name_2; 41416_2024_2890_MOESM1_ESM.docx-1-Gene_ID_2
Genes (38): MUTYH, MYC, MYD88, NBN, NF1, NOTCH1, NPM1, NRAS, NTRK1, NTRK2, NTRK3, PALB2, PARP1, PARP2, PMS1, PMS2, PPP2R1A, PPP2R2A, PRPF8, PTEN, PTPN11, RAD50, RAD51, RAD51B, RAD51C, RAD51D, RAD54L, RUNX1, SETBP1, SF3B1, SLX4, SRSF2, STAG2, TET2, TP53, U2AF1, XRCC1, ZRSR2

Column: 41416_2024_2890_MOESM1_ESM.docx-2-Cancer-Related_Genes
Genes (60): ABI1, ABL1, ABL2, ACKR3, ACSL3, ACVR1, ACVR2A, AFF1, AFF3, AFF4, AKT1, AKT2, ALK, AMER1, APC, AR, ARHGAP26, ARHGEF12, ARID1A, ARID1B, ARID2, ARNT, ASPSCR1, ASXL1, ATF1, ATIC, ATM, ATP1A1, ATP2B3, ATR, ATRX, AXIN1, AXIN2, B2M, BAP1, BARD1, BAX, BCL10, BCL11A, BCL11B, BCL2, BCL3, BCL6, BCL7A, BCL9, BCL9L, BCOR, BCORL1, BCR, BIRC3, BRAF, BRCA1, BRCA2, BRD3, BRD4, BTG1, BTK, CACNA1D, CALR, WDCP

Column: 41416_2024_2890_MOESM1_ESM.docx-2-Cancer-Related_Genes_1
Genes (60): CAMTA1, CANT1, CARD11, CARS1, CASP8, CBFA2T3, CBFB, CBL, CBLB, CBLC, CCDC6, CCNB1IP1, CCND1, CCND2, CCND3, CCNE1, CD274, CD74, CD79A, CD79B, CDC73, CDH1, CDH11, CDK12, CDK6, CDKN1B, CDKN2A, CDKN2C, CDX2, CEBPA, CHCHD7, CHD4, CIC, CIITA, CLIP1, CLTC, CLTCL1, CNBP, CNOT3, CNTRL, COL1A1, COL2A1, CREB1, CREB3L1, CREB3L2, CREBBP, CRLF2, CRTC1, CRTC3, CSF3R, CTCF, CTNNB1, CUX1, CXCR4, CYLD, DAXX, DCTN1, DDIT3, DDR2, KNL1

Column: 41416_2024_2890_MOESM1_ESM.docx-2-Cancer-Related_Genes_2
Genes (60): CEP43, DDX10, DDX3X, DDX5, DDX6, DEK, DICER1, DNAJB1, DNM2, DNMT3A, DROSHA, EBF1, EGFR, EIF3E, EIF4A2, ELF4, ELK4, ELL, EML4, EP300, EPAS1, EPS15, ERBB2, ERBB3, ERBB4, ERC1, ERG, ESR1, ETNK1, ETV1, ETV4, ETV5, ETV6, EWSR1, EZH2, EZR, FAS, FAT1, FAT4, FBXO11, FBXW7, FCGR2B, FCRL4, FES, FEV, FGFR1, FGFR2, FGFR3, FGFR4, FHIT, FIP1L1, FLI1, FLT3, FLT4, FOXA1, FOXL2, FOXO1, FOXO3, FOXO4, TENT5C

Column: 41416_2024_2890_MOESM1_ESM.docx-2-Cancer-Related_Genes_3
Genes (60): FOXP1, FSTL3, FUBP1, FUS, GAS7, GATA1, GATA2, GATA3, GNA11, GNAQ, GNAS, GOLGA5, GOPC, GPHN, GRIN2A, H3-3A, H3-3B, H3C2, H4C9, HERPUD1, HEY1, HIF1A, HIP1, HLA-A, HLF, HMGA1, HMGA2, HNF1A, HNRNPA2B1, HOOK3, HOXA11, HOXA13, HOXA9, HOXC11, HOXC13, HOXD11, HOXD13, HRAS, HSP90AA1, HSP90AB1, IDH1, IDH2, IKBKB, IKZF1, IL2, IL21R, IL6ST, IL7R, IRF4, IRS4, ITK, JAK1, JAK2, JAK3, JUN, KAT6A, KAT6B, KCNJ5, KDM5A, KDM5C

Column: 41416_2024_2890_MOESM1_ESM.docx-2-Cancer-Related_Genes_4
Genes (60): AFDN, KDM6A, KDR, KDSR, KEAP1, KIF5B, KIT, KLF4, KLF6, KLK2, KMT2A, KMT2C, KMT2D, KRAS, KTN1, LASP1, LATS1, LATS2, LCK, LEF1, LIFR, LMNA, LMO1, LMO2, LPP, LRIG3, LRP1B, LYL1, LZTR1, MAF, MAFB, MALT1, MAML2, MAP2K1, MAP2K2, MAP2K4, MAP3K1, MAP3K13, MAPK1, MAX, MDM2, MDM4, MECOM, MED12, MEN1, MET, MITF, MLF1, MLH1, MLLT1, MLLT10, MLLT11, MLLT3, MLLT6, MN1, MPL, MRTFA, MSH2, MSH6, MSI2

Column: 41416_2024_2890_MOESM1_ESM.docx-2-Cancer-Related_Genes_5
Genes (60): MSN, MTCP1, MTOR, MUC1, MYB, MYC, MYCL, MYCN, MYD88, MYH11, MYH9, MYO5A, MYOD1, NAB2, NCOA1, NCOA2, NCOA4, NCOR1, NCOR2, NDRG1, NF1, NF2, NFATC2, NFE2L2, NFIB, NFKB2, NFKBIE, NIN, NKX2-1, NONO, NOTCH1, NOTCH2, NPM1, NR4A3, NRAS, NRG1, NSD1, NT5C2, NTRK1, NTRK3, NUMA1, NUP214, NUP98, NUTM1, NUTM2A, NUTM2B, OLIG2, P2RY8, PAFAH1B2, PAX3, PAX5, PAX7, PAX8, PBRM1, PBX1, PCM1, PDCD1LG2, PDE4DIP, PDGFB, PDGFRA

Column: 41416_2024_2890_MOESM1_ESM.docx-2-Cancer-Related_Genes_6
Genes (60): PDGFRB, PER1, PHF6, PHOX2B, PICALM, PIK3CA, PIK3CB, PIK3R1, PIM1, PLAG1, PLCG1, PML, POLD1, POLE, POLQ, POT1, POU2AF1, POU5F1, PPARG, PPFIBP1, PPM1D, PPP2R1A, PPP6C, PRCC, PRDM1, PRDM16, PREX2, PRKACA, PRKAR1A, PRRX1, PSIP1, PTCH1, PTEN, PTK6, PTPN11, PTPN13, PTPRB, PTPRC, PTPRK, PTPRT, QKI, RABEP1, RAC1, RAD21, RAD51B, RAF1, RANBP2, RAP1GDS1, RARA, RB1, RBM10, RBM15, REL, RET, RHOA, RHOH, RMI2, RNF213, RNF43, ROS1

Column: 41416_2024_2890_MOESM1_ESM.docx-2-Cancer-Related_Genes_7
Genes (60): RPL10, RPL22, RPL5, RPN1, RSPO2, RSPO3, RUNX1, RUNX1T1, SALL4, SDC4, SDHA, SET, SETBP1, SETD2, SF3B1, SFPQ, SFRP4, SH2B3, SH3GL1, SIX1, SLC34A2, SLC45A3, SMAD2, SMAD3, SMAD4, SMARCA4, SMARCB1, SMARCD1, SMO, SND1, SOCS1, SOX2, SPEN, SPOP, SRC, SRSF2, SRSF3, SS18, SS18L1, SSX1, SSX2, SSX4, STAG2, STAT3, STAT5B, STAT6, STIL, STK11, STRN, SUFU, SUZ12, SYK, TAF15, TAL1, TAL2, TBL1XR1, TBX3, TCEA1, TCF12, TCF3

Column: 41416_2024_2890_MOESM1_ESM.docx-2-Cancer-Related_Genes_8
Genes (56): IGH, IGK, IGL, NSD2, NSD3, PATZ1, TCF7L2, TCL1A, TERT, TET1, TET2, TFE3, TFEB, TFG, TGFBR2, TLX1, TLX3, TMPRSS2, TNFAIP3, TNFRSF14, TNFRSF17, TOP1, TP53, TP63, TPM3, TPM4, TPR, TRA, TRAF7, TRB, TRD, TRIM24, TRIM27, TRIM33, TRIP11, TRRAP, TSC1, TSC2, TSHR, U2AF1, UBR5, USP6, USP8, VHL, WIF1, WT1, WWTR1, XPO1, YWHAE, ZBTB16, ZFHX3, ZMYM2, ZNF331, ZNF384, ZNF521, ZRSR2

Column: 41416_2024_2890_MOESM1_ESM.docx-3-Brain
Genes (7): APC, ATM, MLH1, MSH2, MSH6, PMS2, TP53

Column: 41416_2024_2890_MOESM1_ESM.docx-3-Breast
Genes (7): ATRIP, BRCA1, BRCA2, CDH1, PALB2, PTEN, TP53

Column: 41416_2024_2890_MOESM1_ESM.docx-3-Colorectal
Genes (13): APC, BMPR1A, MLH1, MSH2, MSH6, MUTYH, NTHL1, PMS2, POLD1, POLE, PTEN, SMAD4, STK11

Column: 41416_2024_2890_MOESM1_ESM.docx-3-Endometrial
Genes (6): FH, MLH1, MSH2, MSH6, PMS2, PTEN

Column: 41416_2024_2890_MOESM1_ESM.docx-3-H_N
Genes (12): BRIP1, FANCA, FANCB, FANCC, FANCD2, FANCE, FANCF, FANCG, FANCI, FANCL, FANCM, SLX4

Column: 41416_2024_2890_MOESM1_ESM.docx-3-Neuroendocrine
Genes (12): CDKN1B, FH, MAX, MEN1, RET, SDHA, SDHAF2, SDHB, SDHC, SDHD, TMEM127, VHL

Column: 41416_2024_2890_MOESM1_ESM.docx-3-Ovarian
Genes (9): BRCA1, BRCA2, BRIP1, MLH1, MSH2, MSH6, PMS2, RAD51C, RAD51D

Column: 41416_2024_2890_MOESM1_ESM.docx-3-Prostate
Genes (5): BRCA2, MLH1, MSH2, MSH6, PMS2

Column: 41416_2024_2890_MOESM1_ESM.docx-3-Renal
Genes (10): FH, FLCN, MET, MLH1, MSH2, MSH6, PMS2, PTEN, SDHB, VHL

Column: 41416_2024_2890_MOESM1_ESM.docx-3-Sarcoma
Genes (32): BUB1B, CDKN1C, CREBBP, DICER1, EXT1, EXT2, FH, FOXO1, HRAS, KIT, KRAS, MLH1, MSH2, MSH6, MTAP, NBN, NF1, PAX3, PAX7, PDGFRA, PMS2, RB1, RECQL4, SDHA, SDHB, SDHC, SDHD, SQSTM1, TBXT, TNFRSF11A, TP53, WRN

Column: 41416_2024_2890_MOESM1_ESM.docx-3-Thyroid
Genes (5): CDKN1B, PRKAR1A, PTEN, RET, WRN

Column: 41416_2024_2890_MOESM1_ESM.docx-4-Haematological
Genes (52): ACD, ANKRD26, ATM, BLM, BRCA1, BRCA2, BRIP1, CBL, CEBPA, CTC1, DDX41, DKC1, DNAJC21, DOCK8, ELANE, ERCC4, ERCC6L2, ETV6, FANCA, FANCB, FANCC, FANCD2, FANCE, FANCF, FANCG, FANCI, FANCL, FAS, GATA1, GATA2, GBA1, HAX1, IKZF1, ITK, LIG4, MAD2L2, MBD4, MLH1, MSH2, MSH6, NAF1, NBN, NF1, NHP2, NOP10, PALB2, PARN, PAX5, PMS2, PRF1, PTPN11, RAD21

Column: 41416_2024_2890_MOESM1_ESM.docx-4-Haematological_1
Genes (45): CSF3R, FANCM, RAD51, RAD51C, RPL11, RPL15, RPL23, RPL26, RPL27, RPL31, RPL35A, RPL36, RPL5, RPS10, RPS15, RPS17, RPS19, RPS24, RPS26, RPS27, RPS27A, RPS28, RPS29, RPS7, RTEL1, RUNX1, SAMD9L, SBDS, SH2B3, SH2D1A, SLX4, STAT3, STN1, STX11, STXBP2, TERT, TINF2, TP53, TSR2, UBA2, UBE2T, UNC13D, WAS, WRAP53, XRCC2

Column: 41416_2024_2890_MOESM1_ESM.docx-5-Adult_Solid_Tumours
Genes (52): APC, ATM, BAP1, BMPR1A, BRCA1, BRCA2, BRIP1, CBL, CDC73, CDH1, CDK4, CDKN1B, CDKN2A, DDB2, DICER1, EPCAM, ERCC2, ERCC3, ERCC4, ERCC5, FANCA, FANCB, FANCC, FANCD2, FANCE, FANCF, FANCG, FANCI, FANCL, FH, FLCN, HRAS, KIT, KRAS, MAX, MEN1, MET, MLH1, MSH2, MSH6, MUTYH, NF1, NF2, NRAS, NTHL1, PALB2, PMS2, POLD1, POLE, POLH, PTCH1, PTEN

Column: 41416_2024_2890_MOESM1_ESM.docx-5-Adult_Solid_Tumours_1
Genes (51): ACD, AIP, BRAF, CHEK2, CTC1, DKC1, ERCC1, EXT1, EXT2, LZTR1, MAP2K1, MAP2K2, NOP10, PARN, PDGFRA, PPP1CB, PTPN11, RABL3, RAD51C, RAD51D, RAF1, RB1, RET, RIT1, RTEL1, SDHA, SDHAF2, SDHB, SDHC, SDHD, SHOC2, SLX4, SMAD4, SMARCA4, SMARCB1, SOS1, SOS2, SPRED1, STK11, SUFU, TERT, TINF2, TMEM127, TP53, TSC1, TSC2, VHL, WRAP53, WT1, XPA, XPC

Column: 41416_2024_2890_MOESM1_ESM.docx-5-Childhood_Solid_Tumours
Genes (52): ALK, APC, ATM, BLM, BMPR1A, BRAF, BRCA1, BRCA2, BRIP1, BUB1B, CBL, CDKN1C, DDB2, DICER1, DIS3L2, ELP1, ERCC1, ERCC2, ERCC3, ERCC4, ERCC5, FANCA, FANCC, FANCD2, FANCE, FANCF, FANCG, FANCI, FANCL, GPR161, HRAS, KRAS, MAP2K1, MAP2K2, MEN1, MLH1, MSH2, MSH6, NBN, NF1, NF2, NHP2, NRAS, PALB2, PAX5, PHOX2B, PMS2, PRKAR1A, PTCH1, PTEN, PTPN11, RAF1

Column: 41416_2024_2890_MOESM1_ESM.docx-5-Childhood_Solid_Tumours_1
Genes (32): EZH2, FANCB, FANCM, GPC3, NOP10, NSD1, PDGFRA, RAD51C, RB1, RECQL4, REST, RET, SHOC2, SLX4, SMAD4, SMARCA4, SMARCB1, SOS1, SQSTM1, STK11, SUFU, TERT, TP53, TRIM37, TRIP13, TSC1, TSC2, VHL, WRN, WT1, XPA, XPC

Column: 41416_2024_2890_MOESM1_ESM.docx-9-Gene
Genes (23): APC, ATM, BAP1, BRCA1, BRCA2, BRIP1, FLCN, MLH1, MSH2, MSH6, NF1, NF2, PALB2, PMS2, POLD1, POLE, RAD51C, RAD51D, RET, SDHA, SUFU, TP53, TSC2
